Paper: PMC7381743
Gene lists read by software from the paper's tables and supplementary files (Rummagene). Names were converted to human gene symbols, whatever the organism studied; row order is not kept.

Column: thnov10p8080s2.xlsx-RNAseq_raw_date-hgnc_symbol
Caption: Supplementary table S1  Click here for additional data file
Genes (535): KISS1, ITGAV, SOCS1, SNED1, SEMA7A, DKK1, MEGF9, PRG4, APOE, BYSL, NCSTN, GLCCI1, LIPG, TNFRSF12A, TTLL1, PTGS2, GPR3, AEN, PLCB2, MXD3, SEMA3C, ANKRD29, CDKL5, ATP7A, NKPD1, HEG1, OASL, ENPP1, COBLL1, MUC1, FJX1, CENPC, SPANXA1, CRYBA2, NPNT, FOSL1, CCNG2, PLOD2, ANXA3, ALDH3A1, EBNA1BP2, ZNF296, GAS1, VPS13D, CSF3, DYNC2H1, NKX2-8, CD109, F12, MAFF, BLTP1, SH2B2, ZSCAN31, PHF21A, TRPM2, SIRT1, DAW1, FOS, VIPR1, SLC25A22, E2F8, NOP16, SP8, H4C15, TENT5C, GLCE, SLC7A2, SPOCD1, NOP2, SYNE2, METTL1, IGSF23, GADD45A, SPIDR, SLC44A1, ARHGEF12, ZNF469, RRS1, CYP26B1, C3, F3, KIF13A, BMP4, CNTNAP3, GNGT2, OSGIN1, PDCD2L, MPDZ, H4C14, TNFRSF8, ADISSP, PRRG4, CPLANE1, STMN3, CRYBG1, HSPA6, ACTR3C, HOXC5, MAP2K3, FST, HSPB1, LRP2, TNFSF10, ZDHHC2, MFSD2A, MBD5, NUB1, PCMTD1, COTL1, MUC5B, EPB41, SP140, RALGAPA2, RBP1, SPINK5, WDR86, HLTF, TUBB, TCP11L2, SLC25A40, CYP39A1, LETM2, TERT, HMGXB4, PLEKHO1, NEDD4L, DDIT4, FBP1, PTPRH, ITGA1, DNM3, CYSRT1, CBX5, ZNF362, GALNT5, CNKSR1, GDF15, TP53INP1, RNASE4, MTUS1, ICAM2, TAGLN, E2F2, MKI67, PINX1, ODC1, H1-2, ARID3A, AP1M2, RRP12, CHST2, NOXA1, CXCL1, LTBP1, HMOX1, MARF1, PPP1R14B, HAP1, MYBBP1A, FBN1, ANGPTL4, R3HDM2, SLC25A27, FN1, EPHA2, POLR1G, MMP2, PPAN, NME1, LMBRD2, PCMTD2, ADD3, ALPP, ZC3H6, PXDN, STXBP6, PROS1, CTSO, H4C3, CXCL3, KIF21A, BCL6, IFIT2, BCAR1, DUSP2, DHX37, KCNK2, LAMA3, SMARCA2, RGMA, MAL2, NEBL, NUSAP1, PLSCR4, ZNF692, COL4A5, ADGRD2, NOPCHAP1, CENPF, CPE, PPP1R15A, ROCK2, SMOC1, EVA1A, CDK19, SLC1A4, CDH11, LRP11, ADM2, ERCC5, ABCG1, GRIK2, RRAD, TMEM168, HIF1A, PLCE1, PLD1, LY75, SAPCD2, F13A1, CHRD, S100A9, DDX39A, SFRP1, ACTC1, SPTSSA, DST, CDKN1C, UST, PYGM, GRWD1, DDN, IL6, ETV5, NNT, KNL1, UPP1, ADAMTS17, KIF17, CARMIL2, GAL, PNRC1, TOP2A, DHRS2, GABRQ, MYC, FNBP1L, CITED4, PHLDA2, SRF, SACK1A, WDR4, STAC2, CYBRD1, PDE3B, TRAF1, VGF, WDR76, SPACDR, KRABD1, CLDN1, TTC3, RMI2, ENTR1, PIK3R3, LAMA1, ANKRD33B, ETV1, AQP3, KHDRBS3, MAOB, IL20RB, BMF, PTK2B, GPC4, FLNC, PCBP3, HTRA1, KIAA1755, FBXW10, KRT80, ZFHX4, ASPNAT, DOCK11, FAM117B, PCK2, IL13RA2, CPS1, IL11, CTDSPL2, ID2, SERPINB4, NREP, SASH1, SLC35E2B, ISG15, ABCA1, DMXL2, KCNJ12, DERL3, CCNE2, TBX2, CPNE7, TMEM158, PHGDH, VARS1, NXPH2, NOTUM, NFKBIE, PSAT1, ATP1B1, MATN2, CYP1B1, ZBTB20, FAM111A, WNK1, CPA4, HBP1, RND3, C1R, SOX4, ATAD3B, EPHB6, PLCL1, RPS10-NUDT3, S100P, ABCC9, FADS2, HECA, SLC6A9, PPL, PLD6, HSD11B2, C4B, ITGA10, SH2D5, KLRG2, SLC7A8, PDE1A, MAP3K14, SLC45A3, ATOSA, HYI, GBP2, TRANK1, NOCT, ATP8B4, FAM86B2, LHX3, CEBPE, EPOP, AKR1B1, KIFC3, COLGALT2, GLIPR1, LRRC59, MAP2, FRY, BATF2, SAMD4A, TXNDC16, ESCO2, SYNM, SLC17A9, SLFN5, CHAC1, CRABP2, PIK3CA, LRBA, CFH, CKS2, ATF3, KLF9, TJP3, TUBA8, SERPINB3, ST6GALNAC2, TNFRSF10A, FABP5, TSHZ2, AOC3, COL4A4, HAGHL, C1S, ZNF862, PRR29, DYRK1B, CLMN, RMI1, RPS6KA5, PRR5, PDE5A, NR1D1, KRT7, PCDHGA9, ASPHD1, VAV3, CDC20, HOXC8, CRIP2, VPS13A, PTPN13, RRP9, HECTD1, EDIL3, CCDC78, CST1, EVPLL, RAB3IL1, VPS13C, EEF1AKMT4, WEE1, MTHFD2, PC, LIF, FOXQ1, SLC12A6, TRIB2, HKDC1, IGFBP3, AKR1C3, TUBA1A, FAM216A, PEAR1, POLR3H, DNHD1, YPEL1, SCD, CCDC86, DOK7, H4C5, FAM111B, IQGAP2, COL16A1, CST4, THRB, NRG1, ARL6IP1, NUPR1, CDK1, SMAD9, RPS6KL1, C6orf132, EPB41L4A, KCNH5, H2AC11, EGR4, VLDLR, ADGRV1, DPY19L1, SELENBP1, CTTNBP2, DOCK4, ADGRF5, JUN, EPPK1, ATP2B4, FRMD4B, SPHK1, TENM3, CPD, GNB1L, RBL2, TSC22D3, ANKHD1-EIF4EBP3, KDM6B, ASNS, EPS8L1, LGSN, PRDM12, KRT34, BICDL1, CDC25C, CFTR, WNT10B, DUSP23, PERP, SH3BP1, RECK, SPTB, GADD45B, MON1A, MRTFB, PRR7, PTGES, PROSER2, TMOD1, ARC, APLP2, CPM, SERPINB2, IL1B, DOP1A, ROBO1, CIDEB, ARID5A, YPEL2, GJB3, CASP8AP2, PZP, TM4SF19, ERMAP, CDC42BPA, IMP4, FZD1, FERMT3, DPYSL2, FAM131C, TFPI2, ANKLE1, PAPLN, SNTB1, LURAP1L, TLR3, FGF2, MRTO4, PDCD4, CDKN2C, USP25, IL32, GPR17, FOXC2, NEURL1B, COL12A1, ACTL10, SESN2, AOX1, PAX9, ZBED6, CACNB1, RIN1, PCOLCE2, TMEM171, TRMT61A, IFIT1

Column: thnov10p8080s2.xlsx-RNAseq_raw_date-Genes
Caption: Supplementary table S1  Click here for additional data file
Genes (535): IL13RA2, PCDHGA9, CIDEB, COTL1, PPAN, LRP11, BMF, PLCB2, IL1B, ST6GALNAC2, FRY, LRRC59, PIK3R3, ATP2B4, FOXQ1, WNK1, LAMA3, ADISSP, TNFSF10, PXDN, TTC3, MARF1, C3, GADD45B, BCL6, ESCO2, GADD45A, PLCL1, ISG15, ANKLE1, AOX1, KHDRBS3, BICDL1, LMBRD2, NFKBIE, UST, RGMA, ABCC9, EPPK1, FAM216A, ABCG1, PHF21A, MRTFB, SYNE2, SLC25A27, ASNS, OASL, MARCHF4, HMOX1, NXPH2, UPP1, HKDC1, ETV5, PHLDA2, DOCK4, CD109, HIF1A, KIF13A, TRAF1, TMEM171, MRTO4, PROS1, CDC25C, RRAD, NOPCHAP1, ADM2, ANGPTL4, DDN, VGF, SRF, IFIT1, CPLANE1, CXCL3, SLC25A40, MEGF9, DHX37, SLC1A4, WEE1, DYRK1B, PLD6, CST4, PEAR1, TAGLN, PINX1, ALPP, HOXC8, IL11, CPA4, ICAM2, TCP11L2, SMAD9, GJB3, SPIDR, LAMA1, FERMT3, NOTUM, MYBBP1A, SLC44A1, CTSO, SH3BP1, FAM117B, MAOB, FOXC2, TENT5C, SERPINB3, GLCE, CPE, DPYSL2, RIN1, C4B, RECK, ZNF692, CTDSPL2, PIK3CA, RBP1, DERL3, FAM111B, RNASE4, WNT10B, ITGA1, SESN2, PHGDH, DYNC2H1, RPS6KA5, C1R, FOSL1, CBX5, SPACDR, NEBL, FZD1, KCNJ12, PERP, SNTB1, CPNE7, LHX3, SLFN5, H4C3, ERCC5, COL12A1, KDM6B, POLR1G, RRP12, COL16A1, FAM131C, SERPINB2, ZNF862, CFH, SASH1, H4C5, PLD1, CYP1B1, DNM3, BMP4, CKS2, ADGRF5, RMI1, CPS1, KIFC3, PRR7, EDIL3, TXNDC16, MAFF, FAM86B2, GPR3, ANXA3, LRP2, PDCD4, DNHD1, CDK1, PPP1R15A, LY75, ITGAV, NPNT, FAM111A, MAP2, ADD3, PCK2, TMOD1, IL6, PLCE1, AEN, SLC6A9, ABCA1, HMGXB4, TMEM158, GLCCI1, MAP2K3, ATP7A, YPEL1, ZDHHC2, MON1A, KRT7, KCNK2, THRB, NUB1, KRABD1, ARID3A, HTRA1, BLTP1, PTGES, IL20RB, IMP4, EPB41, ROBO1, GPC4, CTTNBP2, CDC20, APOE, NOXA1, CYBRD1, ADAMTS17, IFIT2, H1-2, NOP16, FBP1, KLF9, CPM, MFSD2A, EEF1AKMT4, ODC1, CNTNAP3, CYSRT1, TLR3, MYC, AOC3, SLC25A22, DPY19L1, SH2B2, CNKSR1, GAL, VARS1, WDR76, IGFBP3, NOCT, E2F8, STMN3, KRT34, CDK19, STXBP6, CENPC, SMOC1, KNL1, SPINK5, TUBB, ZNF469, PDCD2L, CACNB1, CDKN2C, SLC7A2, PZP, TERT, LURAP1L, RRS1, CCDC78, EPHA2, TNFRSF8, USP25, CCNG2, AP1M2, DHRS2, GABRQ, PTK2B, SAPCD2, SACK1A, GNB1L, SP140, VLDLR, ADGRV1, CDKL5, EVPLL, HAP1, OSGIN1, TUBA8, IGSF23, IL32, ATP1B1, NREP, PC, TTLL1, HEG1, FJX1, NME1, HECTD1, GAS1, GBP2, HLTF, CCDC86, ZSCAN31, COLGALT2, ZBED6, GALNT5, ID2, CDC42BPA, FST, TP53INP1, CRYBA2, SPTB, DDX39A, CHRD, NKPD1, DUSP2, RPS10-NUDT3, SNED1, ANKRD29, CYP39A1, PLEKHO1, IQGAP2, TSHZ2, MKI67, PCBP3, TOP2A, CARMIL2, CDH11, KCNH5, CPD, YPEL2, MAP3K14, MUC5B, TJP3, ADGRD2, GPR17, SOX4, MAL2, HOXC5, SYNM, NNT, PYGM, CHAC1, PSAT1, BYSL, NEURL1B, RND3, METTL1, SLC17A9, GLIPR1, NUSAP1, FGF2, NR1D1, ANKRD33B, RMI2, MXD3, ARHGEF12, LTBP1, SIRT1, TRANK1, CCNE2, PTPRH, RBL2, CEBPE, PLOD2, PPL, CST1, DDIT4, S100P, SOCS1, WDR4, CYP26B1, HSPA6, ANKHD1-EIF4EBP3, EPS8L1, GNGT2, MBD5, DUSP23, SEMA7A, SERPINB4, PCMTD1, PLSCR4, EPB41L4A, ENPP1, CDKN1C, SPOCD1, HYI, KIF17, NEDD4L, DMXL2, SH2D5, GRWD1, PCMTD2, H4C14, FRMD4B, ZNF296, PNRC1, VPS13C, SPANXA1, GRIK2, PROSER2, AKR1C3, GDF15, FBN1, H2AC11, KIAA1755, KLRG2, TBX2, LGSN, TRPM2, NKX2-8, VAV3, DOCK11, HAGHL, ERMAP, RAB3IL1, HBP1, PCOLCE2, CRYBG1, EPHB6, VPS13D, MTHFD2, CLMN, HECA, ARC, CITED4, SLC7A8, NOP2, NRG1, FBXW10, KIF21A, PDE3B, ASPNAT, ATAD3B, BATF2, EGR4, PRDM12, TUBA1A, ASPHD1, ACTC1, TSC22D3, C6orf132, CSF3, NCSTN, APLP2, CASP8AP2, TNFRSF10A, DOP1A, EVA1A, ETV1, FN1, TM4SF19, LIF, POLR3H, LRBA, SPHK1, PRG4, CFTR, PAX9, TMEM168, EPOP, SFRP1, ARL6IP1, H4C15, PPP1R14B, ENTR1, ZBTB20, SEMA3C, COBLL1, CHST2, DOK7, TRIB2, DST, CXCL1, VPS13A, AQP3, MUC1, PDE1A, MPDZ, STAC2, LIPG, FLNC, KISS1, CRABP2, RRP9, COL4A4, COL4A5, VIPR1, DAW1, TENM3, SMARCA2, F12, BCAR1, EBNA1BP2, MATN2, SAMD4A, JUN, FADS2, AKR1B1, SP8, MTUS1, ROCK2, R3HDM2, SLC35E2B, NUPR1, C1S, PDE5A, ACTR3C, FNBP1L, ZC3H6, CRIP2, TRMT61A, PTPN13, E2F2, MMP2, PRR5, SLC12A6, ZFHX4, CENPF, S100A9, ATP8B4, WDR86, FABP5, CLDN1, SLC45A3, ATOSA, PAPLN, SCD, HSD11B2, KRT80, ITGA10, F13A1, ZNF362, ATF3, PRR29, LETM2, FOS, ARID5A, SELENBP1, SPTSSA, RPS6KL1, HSPB1, PTGS2, RALGAPA2, ALDH3A1, TNFRSF12A, F3, PRRG4, TFPI2, DKK1
